Gene lists read by software from the paper's tables and supplementary files (Rummagene). Names were converted to human gene symbols, whatever the organism studied; row order is not kept.

Genes (43): ABCB1 AR ARTN BICC1 BMAL1 CACNA1C CLOCK CXCL8 CYP2C19 DRD3 GAL GFAP GRIA1 HCRT HP HTR1A HTR1B HTR2C IDO1 IFNG IGF1 IL18 IL1A KCNK2 LEP MAOA MT-CO2 MTHFR NR3C2 OPRK1 OXTR P2RX7 PCLO PDE4A POMC PTGS2 REN SLC18A2 SLC6A3 TAC1 TNF TNFRSF1A VEGFA
Column: ao5c02585_si_001.pdf-2-GRIN2B

Genes (42): ACTG1 ACTG2 ASPSCR1 C3 CA12 CA2 CACNA1E CDCA8 FZD5 GGCT HSP90B1 LAMTOR1 MANF MMEL1 PHLDA2 PPP1R3C PPP2CA SLC25A20 TFAP2B TFF3 TGFA TGFBR3 THOP1 TLR3 TLR5 TMBIM6 TRAF6 TRD TRPC3 TSNAX TSPYL1 TWIST1 UBE2D1 UBE2I UCHL1 UCP2 UGCG VCAM1 VLDLR XBP1 XK ZNF80
Column: ao5c02585_si_001.pdf-2-TCOF1

Genes (41): ABCC8 BMP6 BRCA2 BST1 CD6 DEPDC7 IL25 NLRP12 SIM1 SKP2 SLC12A2 SLC16A1 SLC1A3 SLC22A3 SLC2A4 SLC33A1 SLC5A2 SLC6A8 SLC8A1 SLC9A1 SMIM10L2B SNAI1 SOAT1 SORL1 SOX2 SPAST SPINK1 SPOCK1 SREBF1 SRF SRI SRM ST3GAL4 STAT1 STAT6 STXBP3 SULT2A1 SYP TRIM21 UBE2Z VAMP7
Column: ao5c02585_si_001.pdf-2-SYNGR1

Genes (42): ACTA2 ATXN2 ATXN7 BGLAP CCL18 CCL24 CCL5 CFB GRHL3 H2AC15 H2AC16 H2AC17 LGR6 MAD1L1 PTPN4 PTPRC RAP1A RAPSN REG1A RFC2 RGS10 RGS2 RGS7 RNF5 RNH1 ROS1 RPL17 RPL34 RPS6KA3 RYR1 S100A12 S100A8 SAA1 SCD SCN10A SCN8A SCPEP1 SDHD SIGIRR SLC5A7 SQOR SRR
Column: ao5c02585_si_001.pdf-2-H2AC13

Genes (43): ABCB1 ADIPOQ AKT1 ALB APP ATXN3 BRAF CBS CHRM2 CNR1 CREBBP CYP3A4 DBH DCTN1 DLG4 FGFR1 GAD1 GBA1 GDNF GNAS GRIN1 GRIN2A GRM1 GSK3B IGF1 LRRK2 MAP2K1 MECP2 MTOR NGF NR3C2 NRXN1 P2RX7 PIK3R1 POLG PRKN PRNP PTEN SNCA SOD1 TCF4 TP53 TPO
Column: ao5c02585_si_001.pdf-2-IDO1

Genes (43): ABCB11 AFP ALDH5A1 CHEK2 CHRNA2 CPT1A CTSF CYBB DDR2 EEF1A2 ERN1 F8 FANCD2 FLT4 GATA2 GRK2 HEXA HSP90B1 HSPD1 IDS IRF1 JAK2 JUP KCNJ6 KCNK3 LRP1 MAX NEDD4L NT5E PMM2 PMS2 POR PRKDC SLC11A1 SLC9A1 SOX2 TGM2 TKT TNC TNFSF11 TYMP VCL WNT7A
Column: ao5c02585_si_001.pdf-2-MYCN

Genes (43): AGT AKT1 APP APRT ATXN3 BRCA1 CARTPT CHRNA4 DPYSL2 DTNBP1 DUSP1 FGFR1 FTO GABRB3 GAP43 GLO1 GNB3 GRIN2A GRM7 HDAC2 HOMER1 HSD11B1 HTR3A HTR4 HTR7 MAOB MAPK3 MCHR1 NCAM1 NOS2 NOS3 NRG1 OPRM1 PDE4B PDYN PER2 PSEN1 RELN RORA SLC1A2 TNFRSF1B TRH VGF
Column: ao5c02585_si_001.pdf-3-CNR2

Genes (32): AVPR1A B2M CHDH CHPT1 ENAH FBXW7 LTB4R2 MAP2K5 NLGN2 PLXNA3 PNPLA2 PPP2R2B PRCP PREP PRKAR1A PRKCB PRLR PSMC5 PSPH PSPN PTEN PTGDS PTGS1 RNF150 RNF213 RNPC3 SLC4A10 STIM2 TRERF1 TWNK USE1 WNK3
Column: ao5c02585_si_001.pdf-3-APPL2

Genes (40): ATP6V1B2 ATRAID GHRL HACD3 INPP5K KCNK9 KRT20 MAP3K20 MZB1 NLGN3 PDC PDK1 PDPK1 PER1 PF4 PFN1 PGD PGF PGR PIGR PIK3R1 PITX2 PLA2G2A PLA2G4A PLAG1 PLAU PLG PLXNB1 POLG SERPINA1 SIRT6 TACR3 TAT TBCA TBP TERF2IP TMEM106B TOLLIP TREM1 ZBTB7A
Column: ao5c02585_si_001.pdf-3-TACR2

Genes (42): ACR ALDH7A1 ATP5F1A CIAO3 DHH GEMIN4 IL22 ITSN2 MUSK MUTYH MVD MYBPH MYD88 NDUFS4 NELL1 NF2 NFE2 NFKB1 NHS NOTCH2 NPC1 NPPC NRAS NRTN NT5E NTRK1 NTRK3 OAT OCA2 OPRL1 ORM1 OTX2 P2RX1 P2RX5 P2RY1 P2RY2 PAH PCBD1 POTEM SELENOP SFSWAP TNFRSF11B
Column: ao5c02585_si_001.pdf-3-XYLT2

Genes (43): ADAM10 AR ATP2A2 BCL2 BCR BRCA2 CACNA1A CHAT COL2A1 CTLA4 CYP27A1 DNMT1 DPP4 EP300 ERBB4 FGFR3 FOS GABBR1 GABRA1 GABRB2 GCH1 GFAP GRIA3 IL2 KDM6A KMT2A KRAS MEF2C NOS2 NRG1 PAX6 PIK3CA PON1 PSAP PTCH1 PTPN11 SCN2A SLC18A2 SLC1A2 TARDBP TBP TGFB1 TOR1A
Column: ao5c02585_si_001.pdf-3-PSEN1

Genes (41): ABCB4 ABCC2 ADSL ATF4 BIN1 CD59 CDH1 CPE CTCF CYP11B2 CYP1A1 EPHX2 EXT1 FGFR4 FOXA2 GSN GZMB HDAC5 KIF11 MC1R NOG NRP1 NTF4 P2RY12 PAK2 PCSK9 PIK3C3 PIK3R2 PRKCH RAD50 RXRB SLC11A2 SLC29A1 SMAD2 ST14 TRPA1 TRPV6 TUBB3 VHL VIPR1 XIAP
Column: ao5c02585_si_001.pdf-3-PDE6B

Genes (42): ADCY5 ADCY7 ADCY8 ADCYAP1 ADCYAP1R1 ANKK1 CAMK2A CDH13 CDKN2A CHAT CMKLR1 CNTF CPLX1 CPLX2 CRY1 CRY2 DAOA DEAF1 FOS GH1 GPX1 GRIA3 GSTM1 HDAC6 HDAC9 HTT MED12 MTR NPS NRXN1 OXT PDE1B PMCH RAC1 SLC18A1 SOD1 STMN1 TACR1 TIMELESS TTR UCN WFS1
Column: ao5c02585_si_001.pdf-4-PER3

Genes (32): ARRB1 ASIP ASPA CST3 CTLA4 KITLG MAG MAP6 MARCKS MARK3 MAX MBNL1 MDH2 ME1 MEF2A MEIS1 MIF MKI67 MME MMP12 MMP7 MOG MPG MSMB MT3 MTHFD1 MTRR MTTP MUC1 MXD1 TICAM1 TRPM1
Column: ao5c02585_si_001.pdf-4-MIR21

Genes (34): A1CF CC2D1A CCL4L1 CXCR2 ENHO IL15 INPPL1 INSR IRF6 ISG20 ITGA9 ITGB1 ITGB2 ITGB3 ITK JAK2 KDR KIT KLK1 KRAS KTN1 LAD1 LBP LEPR LGALS3BP LIG3 LTA LY6E MUC21 NDE1 PGPEP1 PPBP SHC4 SMIM10L2A
Column: ao5c02585_si_001.pdf-4-CRLS1

Genes (42): AADAT ACCS ACSS2 ARSI ATN1 BAG3 BCHE CASP1 CDSN CFP CHM CNTN3 CXCR6 CYP19A1 CYTIP DAPK1 EPHB1 EPHB2 GRAP2 IFNB1 IL13 IL4 KLK3 KLK8 MARS1 MMP9 P4HB PCNA PCNT PLA2G15 PPARG SDS SERPINA5 SHBG SLA2 SMPD1 SST STAT3 SYNE1 TGFB1 UBXN11 WDHD1
Column: ao5c02585_si_001.pdf-4-ACOX1

Genes (40): ACHE ADRA2A ALDH2 APOB CAT CCL2 COL1A1 CP CTNNB1 CYP2C9 DCC FAAH FGFR2 GPHN GRIA2 GSR IL2RA IL4 LPL MAP2K2 MAPK1 NF1 OTX2 PDGFB PPARGC1A PRKACA PRKCE PTGS2 RORA SHH SIGMAR1 SIRT1 SMPD1 TACR3 TLR4 TRPV1 TSC2 TTR VCP VDR
Column: ao5c02585_si_001.pdf-4-VEGFA

Genes (41): ASS1 ATP7A BMPR2 CACNA1S CASP6 COL4A2 DHFR DMPK EDNRB ENPP1 F2R FANCC FBLN5 FGF1 FGF10 FSHR GATA3 GHSR GLI1 HDAC1 HSP90AB1 IMPDH2 KCNA2 MASP1 MMP8 MYD88 NMNAT1 NOTCH2 PAK1 PI4KA POU5F1 PRDX1 PROM1 PSMB9 SCARB1 SCN3A SPRY2 SUMO1 TAP1 TGFB2 TUBB4A
Column: ao5c02585_si_001.pdf-4-GSTP1

Genes (42): AGO1 AQP4 ASMT ATF3 CALM2 DGCR8 DLG4 DPP4 EGR3 ERBB3 FOLH1 GABRA6 GLUL GRIK3 GRK2 GYPE HCN1 HIF1A HTR3B KCNJ6 LDHA LGI1 LTA4H M6PR MAPK8 MC1R MC4R NGFR NPSR1 NTS OAS2 PEX5L PFKFB3 PNOC PYY RNF123 SLC29A3 SLCO1C1 SOD2 SYN1 TLE1 WWC1
Column: ao5c02585_si_001.pdf-5-ADRB1

Genes (42): ABCA1 ABCA13 ADRA2C ADRB2 ADRB3 AGTR2 AHR AKR1C2 AP2B1 APLNR CLYBL CREBRF CTRL CX3CR1 CYB561 DAO DBI DCP1B DCTN1 DDIT3 DDT DECR1 DEFB1 DLD DLX3 DNAH8 DNASE1 E2F1 EDA EDN1 EEF2 EGF EGR1 ELANE GADD45A IDO2 NLRP6 OTUD7A OXER1 TLE5 TSC22D3 ZNF92
Column: ao5c02585_si_001.pdf-5-CTNND1

Genes (34): AMY1B AMY1C APOA4 ARSA CD274 CXCL1 GNAQ GRIA2 GRIN1 GRIN2D GRM2 GYPA HARS1 HLA-B HMOX1 HOXD13 HTR6 ICAM1 IDS IFNA2 IFNAR1 IFNL3 IGF1R IGF2 IL5 LGALS1 LIFR LIMK1 LPP MBP MCL1 MEFV MEN1 MPO
Column: ao5c02585_si_001.pdf-5-MIR107

Genes (41): ADORA2A ADRA1A ADRA2B AMD1 ATM CCN2 CFH DIO1 EDNRA EPO FAS GBA1 GCG GPR42 GRIK4 HCRTR2 HSP90AA1 LCN2 LGALS3 LPAR1 LRP2 MAPK14 MAPT MCF2L MECP2 MFAP1 MMP2 MTNR1B MTOR MTR NLRP1 NTF3 NTF4 NUCB2 OPN5 OR2AG1 P2RX4 PADI1 PYCARD TGDS TPSG1
Column: ao5c02585_si_001.pdf-5-CORT

Genes (43): ADCY5 ADORA1 ADRB2 ATP7B ATRX CD36 CSF1R CTSD DNMT3A ESR2 FLNB GABRA5 GLI2 GRIA4 GRIN2D GRN HMOX1 IL1R1 IL1RN IL2RB INPPL1 ITGAM ITPR1 LBR LDLR MIF MMP9 NCAM1 NGFR NOS3 NPC1 PARK7 PPARG PRKAR1A RET SERPINE1 SLC25A4 SNAP25 SOD2 STAT4 STXBP1 TFRC TNFAIP3
Column: ao5c02585_si_001.pdf-5-RRM2B

Genes (43): ABCC6 ACP5 ANPEP ARHGEF2 ATF6 B2M BUB1 CCNB1 CHRM3 COMP CPT2 CSK CSNK1D DSP F10 F7 GLUD1 GPX4 IFIH1 ITGA2 KLF4 KYNU MAN1B1 MAP3K5 MDM2 MMP3 MVK NCOA3 NFKBIA PAK3 PCNA PKD2 PNKP PRKAG2 PRPS1 RALA RB1 RHO STS TEK TOP1 USP7 WNT3
Column: ao5c02585_si_001.pdf-5-SH2B3

Genes (43): A2M AANAT ALK ARRB2 ATF4 ATP1A3 ATP2A2 BAG1 CHRNA2 CHRNA6 CHRNB3 CSMD2 DGKB DKK4 DUSP4 DUSP6 FEV FGF17 FGF20 FGFR2 GABRA3 GRID1 GRM1 GRN GRPR GSTT1 HCRTR1 IMPA2 LIF NEFM NPAS2 OR7D4 PENK PPP3CC PRKCI SERPINA6 SFRP1 SGCE SLC1A1 SLC6A1 SNAP25 SNCA SRD5A1
Column: ao5c02585_si_001.pdf-6-HDAC4

Genes (42): ACSL4 ALDH2 ALDH3A1 ARC ELK1 ELN ENG EPHA4 EPHA5 ERBB4 ETFA ETS2 EYA1 EZH2 F3 FABP7 FANCD2 FAP FAT1 FBLN2 FDPS FES FGD1 FGF13 FGF9 FGFR3 FHIT FOXL1 FOXO1 GPRC6A KDM6B MCF2L2 NBEAL2 NLGN4Y P2RX2 PEG10 PHF8 PPRC1 SEPHS1 SIK2 SORCS3 STX2
Column: ao5c02585_si_001.pdf-6-ELAVL2

Genes (42): ATP12A ATP4A ATP7B BPI BRD2 CCHCR1 CCL11 CCL4 CCND1 DCLRE1C DDIT4 GOLPH3 GPR158 IMPACT NANS NDRG2 NOD2 NOTCH1 NPPA NPTX2 NRGN OGG1 P2RX3 PDGFB PEG3 PINK1 PLAT PLXNA2 PNN PPARA PTH REST SAGE1 SAT1 SERPINB2 SERPINF1 SLC2A1 SMS SRSF5 SULT1A1 TRIT1 TSPAN31
Column: ao5c02585_si_001.pdf-6-MT2A

Genes (39): ABCC9 ACKR3 ACTB AHI1 AHSA1 APLN BCL2 BMP1 BRS3 CALCA CCL3 CDKN1C CEBPZ CLDN5 CTSC LPAR2 LXN PDIA2 PLA2G1B PPARD PROS1 PSMD9 RAPGEF3 RARA RETN S100A1 SGK1 SIAE SLC17A7 SLC6A15 SSTR4 SULT1E1 TDO2 TIMP2 TNFAIP3 TNNI3 TTN TXN TYMS
Column: ao5c02585_si_001.pdf-6-PAM

Genes (41): ADA ADORA2A AGER AGT ARSA ATP1A3 CACNA1H CASP3 CCND2 CDH11 CHRNA4 DYRK1A EDN1 EDNRA EGF FBN1 FGF8 FTO GJA1 GLA GNRHR GRIK2 ICAM1 IGFBP3 IL6R KCNMA1 KCNQ2 KCNQ3 MTR PDGFRB PLA2G6 PTPN22 REN SETD2 SLC1A3 SLC6A1 SMARCB1 SMC3 SQSTM1 TF TNFRSF1A
Column: ao5c02585_si_001.pdf-6-GABRG2

Genes (42): ADAMTS1 ALPL ANGPTL3 AQP2 BAP1 C1R C1S CACNA1D CACNB4 CAMK2D CD19 CD55 CTBP1 ECE1 EHMT2 EPHA3 F9 FOXO1 GPD2 IKBKG ISG15 KEAP1 LCK MAP4K4 MAPK12 MARK3 MYB NKX2-1 NOD2 PDE3A PTPRC PTPRF RAC1 RAD51 RARA RARB RPSA SIRT3 SLC12A2 TGFBR1 TSHR TUBB2A
Column: ao5c02585_si_001.pdf-6-SLC6A8

Genes (38): ABAT ACE AGRP ARCN1 ARHGEF10 ATP5PD AVPR1B BAX BCL2L1 CDK5 CRHR1 CRP CYP1A2 CYP2D7 CYP2E1 ESR2 EXOSC6 FADD GATA1 GATA3 GDNF JUN KMO L1CAM MFN2 NDUFB7 NEFL NLRP3 NOS1 NOS1AP NPY1R NPY2R NQO1 PAWR REM1 RNF103 SNCG UQCRB
Column: ao5c02585_si_001.pdf-7-TBX19

Genes (41): ACKR1 ALOX5 ALOX5AP ALPL AMPD1 ASPM CABIN1 CACNA1G CACYBP CD2AP CLEC4E FGF21 FGF22 GALC GALR1 GC GCH1 GHSR GJA1 KANK2 LPAR3 LRIT1 MRGPRX1 MTHFD1L NEGR1 NGEF NPAS4 NPTN NR5A1 PANX1 PCSK9 PDSS1 PRDX5 SIGLEC7 SLC17A5 SMR3A SMUG1 SOSTDC1 TES TSSK2 UQCRQ
Column: ao5c02585_si_001.pdf-7-KCNH4

Genes (36): ADAM10 AIMP2 BCAR1 BECN1 CAD CALR CAMK2B CAMP CASP12 CCR2 CD38 CNBP CTNND1 GALR2 GPR50 HGS IL33 MAGED1 MCPH1 NTN1 PPM1F RBM4 SELENBP1 SERPING1 SRPX ST8SIA4 SYT7 TCN1 TERT TET1 TIMP1 TST VDR YWHAZ ZGLP1 ZMYM2
Column: ao5c02585_si_001.pdf-7-TCF4

Genes (43): ABL1 ADH1B ADM AMH ARIH1 CBLIF CD160 CD200R1 CHRNB4 CISH CPE CRK CRYGD CSTA CYBB CYP2C9 CYP3A4 DCANP1 DDX53 DICER1 DIO3 DLX4 DMTN DNASE1L3 EIF4E EIF4EBP1 ETV3 F2R FLNA FOSB FOXO3 MSTN MYT1L OSR1 PLB1 POLDIP2 RAPGEF4 RNF19A SLC35G1 SYNM TBC1D9 TMPRSS6 TSKU
Column: ao5c02585_si_001.pdf-7-PPARGC1A

Genes (43): ACTA1 AGTR1 BMP2 CASR CD4 CDK5 COL1A2 CYCS CYP19A1 CYP2E1 F2 FLNA GABRB3 GGT1 GHR GLB1 GNAI2 HDAC6 HMGCR HNRNPA1 HRAS HSPG2 IGF2 IL6ST IRAK1 MAD1L1 NTRK3 OGG1 PAH PINK1 SLC2A1 SLC2A3 SMARCA2 STAT3 STX1A SYP TBK1 TFAP2A TGIF1 TYR USP8 VCAM1 VWF
Column: ao5c02585_si_001.pdf-7-PRKCG

Genes (43): AKR1C4 ANGPT2 ATP2A1 CALCR CAV1 CD27 CD46 CDC42 CDC45 CDK2 CYP24A1 DDX3X DES DHODH DLST FLI1 GAA GLP1R HMGA1 HPRT1 IKZF1 IL4R JAK3 KRT14 MYL2 NAMPT NPHS1 P4HB PCSK1 PDXK PLCG2 PTGER2 PTPN1 RIGI RIPK1 RUNX1 SCNN1G SLC2A9 STAT6 SYK TNNT2 TPI1 WNT4
Column: ao5c02585_si_001.pdf-7-FGR

Genes (41): ACAD8 ADIPOQ ALB APOE ATF7IP AVP CAT ELK3 ENDOU FGF2 FKBP4 FLT4 GAD2 IFNA1 IFNA13 IL10 IL17A INSRR KRT7 LIPA LTBP3 MOCOS NFE2L2 OPN1SW PAEP PIK3CA PIK3CB PIK3CD PIK3CG PKD2L1 PON1 PRL SCLY SERPINE1 SGCA SIRT1 SMCP STAR TAL1 TBXAS1 ZC4H2
Column: ao5c02585_si_001.pdf-8-GRM5

Genes (38): AMPD3 AMT ANK1 BHLHE22 BTBD8 CXCL2 FFAR1 FLVCR1 GCLC GLI1 GPER1 GPI GPKOW GPM6A GPR17 GPR39 GPT GPX4 GRIA4 GRIK2 GRM3 GRM4 GRM8 GSN GSTP1 GTF2I HPGDS MCAT NKPD1 OR10A4 PGP PRSS50 RABGEF1 RSPO1 SCARA5 SETD2 STK32C STPG4
Column: ao5c02585_si_001.pdf-8-IL37

Genes (34): ADAM10 ADCY1 AKR1A1 ALYREF ARL4C ATP6AP2 BCAP31 CDK6 CDK7 CDKN2C CFL1 CHL1 CYP46A1 CYSLTR1 FST GLRX3 LHFPL6 LILRB2 MALT1 MYL12A MYL12B NES PDLIM5 RBM14 RCL1 RIDA SLC12A7 SLCO1B1 TAX1BP3 TNIP1 TOMM40 UNC13B WASF3 ZNF197
Column: ao5c02585_si_001.pdf-8-P2RX5-

Genes (41): ACOT7 ADAMTS13 AKR1C4 AMY1A ANTXR2 BATF2 CACFD1 CHRM3 CHRNA5 CHRNB2 CLU COL9A1 COL9A2 COL9A3 COMP COX4I1 COX8A CPOX CPT1A CR1 DESI1 GLI3 GLP1R GLS GPR151 INO80C KCNH8 MAP3K8 MORC1 MRGPRX3 MRGPRX4 NUDT6 PRRT2 PSIP1 RAB40B RLN3 SERPINA3 SLC16A10 TPPP2 TSACC USH1G
Column: ao5c02585_si_001.pdf-8-B3GAT1

Genes (43): ADK ADRA1A APC BLK BRCA1 CAMK2G CD40LG CD8A CYP27B1 DICER1 DNMT3B EGFR ETS1 FAS FCGR2A FCGR2B FGF23 G6PD HDAC4 HSD11B1 HSPA1A ITPR3 KNG1 MAG MAPK3 MPO NFE2L2 NLRP3 PARP1 PBX1 PDCD1 PIK3CD PRKACB SCN1A SCN5A SDHB SERPINA1 SGK1 SLC3A1 STAT1 TLR7 TNK2 ZEB2
Column: ao5c02585_si_001.pdf-8-BMP4

Genes (43): A2M CASP2 CD247 CFB CFI CPS1 CSF3R DKC1 EPAS1 ERG F12 FANCA FLT1 GCK GSK3A IFNAR2 IL5RA JAK1 KCND3 KCNJ1 LHCGR LYN MDH2 MECOM MMP12 MUC1 NF2 NR4A1 ODC1 PDGFRA PDPK1 PPP2CA PRLR RBPJ REL RPS6KB1 SCN10A SERPINI1 SLC12A1 SLC4A4 STK11 TNNI3 ZAP70
Column: ao5c02585_si_001.pdf-8-PDHA1

Genes (23): AGTR1 ASXL1 CRTC1 CSF2 CTNNB1 CYP2B6 FAAH FASLG FMR1 HMGB1 IGFALS IGFBP1 IGFBP2 IGFBP7 IL1RN KL LAMC2 MAPK1 MCIDAS SF3B1 SIGMAR1 SORT1 TSPO
Column: ao5c02585_si_001.pdf-9-PVALB

Genes (24): A1CF ACACA ACACB ANXA4 AOAH C1QL1 CIT GYPC H1-0 HBM HCLS1 HINT1 HSP90AB1 HSPA2 HSPA4 HSPA8 NXPH1 PERCC1 PRMT1 PSAT1 SERPIND1 SLC29A2 TAAR6 ZNF354C
Column: ao5c02585_si_001.pdf-9-GYPB

Genes (24): ACHE ADAMTS2 ARSD CCL2 COPE CUX1 DST EBPL EGFR GABPA GDE1 IL2 IL2RA PAFAH1B1 PGC SIRT2 TET2 TLR4 TP53 TRPV1 UTS2 WASF1 WASF2 YWHAE
Column: ao5c02585_si_001.pdf-9-PNPLA6

Genes (21): ACTBL2 APOA1 APOA2 APOB ASPNAT BPIFA2 CRTAP CS CSE1L CSF1 CSF1R CSF3 CSPG4 HTR5A IGFBPL1 IRF8 NRG4 PARP1 TNC TRIM69 TSPAN33
Column: ao5c02585_si_001.pdf-9-ATF2

Genes (43): ADRB1 APOA1 ARSB ATP1A2 CAPN3 CCR5 CDKN1B CDON CSNK2B CTSA DDC DVL1 EPHA4 FH FOLH1 GATA1 GLI3 GLUL HCN1 HSD17B4 IGF1R IRF5 JAG1 KAT5 KCNH2 KIT LEPR MAPK14 MMP1 MMP2 PDE4D PGR PLA2G4A PLCB3 PRKCD PTK2B SMARCA4 SMC1A SOS1 TAF1 TGFBR2 TNFRSF1B UCHL1
Column: ao5c02585_si_001.pdf-9-MRE11

Genes (43): ABCA3 ABCG2 ALDOA BLM BTK C3 CAPN2 CDC25C CDH3 CDK1 CDK6 CHEK1 EEF2 FEN1 FGG FLT3 GABBR2 GLDC GRB2 IL2RG ITGA4 MPL NEDD4 NFATC1 PAX2 PKLR PLD1 PLIN1 PNP PRF1 PRKCQ SERPING1 SH2D1A SHMT2 SLC22A5 SLC25A12 SMAD9 TUBG1 WNK1 WNT10B YAP1 YWHAB ZEB1
Column: ao5c02585_si_001.pdf-9-PLAU

Genes (43): ABL1 ACE2 ACTB BAX BCHE CD79A CDKN1A CFTR CSNK1E CSTB CUL3 CYP17A1 ENG ERBB2 ERCC2 GABRA2 GAPDH GUSB HNF1A HSPA5 IFNAR1 JUN KCNQ1 KDM1A KDM3B LIFR LMNA NTRK1 PIK3C2A PIK3CG PLA2G2A PPT1 RAF1 RUNX2 SEMA3A SMO SPR SRC TAB2 TP63 VIM WT1 XDH
Column: ao5c02585_si_001.pdf-10-PLAT

Genes (43): ACTN2 ACVR2B AKR1B1 ALDH7A1 ALK AQP1 ATP1B1 BARD1 BRIP1 CA2 CDC25A CDH5 CDK8 CYP2C8 DCN ERCC3 GJB1 GNAQ HCK HEXB IRF7 ITCH ITGA7 KRT18 LRP5 LRP6 MME MMP14 MS4A1 NPM1 NR2F2 OGDH PC PKM PTPN6 PYGM SLC40A1 STAT5B TLR8 TPM1 TUBA4A TYMS UGT1A1
Column: ao5c02585_si_001.pdf-10-CTNNA1

Genes (43): ABCC1 ANXA2 APAF1 BCL2L1 CASP9 CBL CLU CRKL CXCR4 DHCR7 DUSP6 EIF4G1 ENO2 EZH2 FOXP3 GABRB1 HDAC9 HK1 HTR7 HUWE1 ITGAL ITGB1 KCNB1 LRP2 MFN2 MMP7 MSH2 MTHFD1 MYC MYH7 MYOD1 PIK3CB PLG PSMB8 PTH1R SCN9A TGFB3 TLR2 TRAF6 TRPV4 TUBB VCAN WNT5A
Column: ao5c02585_si_001.pdf-11-VEGFC

Genes (41): ACADM ARAF BIRC2 CCNE1 CDK4 CTSK CTSL DNM1 EPHA1 FKBP1A HADHA HNF4A IDE IDH1 ITPA KAT2B KCNJ3 KDR KLK3 LAMB1 MAPK13 MERTK MSN MYH11 PLK4 PPIB PRKAA2 RRAS2 SCNN1A SCNN1B SERPINH1 SLC2A2 SSTR2 STAT2 TLR5 TNFRSF17 TRAF3 UBA1 VKORC1 WNT3A YWHAG
Column: ao5c02585_si_001.pdf-11-WNT1

Genes (40): ABCA1 AIFM1 ALOX5 ANXA5 ATM ATP1A1 AXIN2 CACNA1B CACNA2D2 CAMK2A CAMK2B CCND1 CD40 COL5A1 FANCL FASN FTL FXN HDAC8 HMGB1 INSR KCNJ10 KCNJ2 KL MAPK8 MC4R MLH1 NRAS OTC PAX3 PHGDH PLCB1 PNLIP PPP3CA PRKCA ROR2 SIRT2 SLC12A3 SYNGAP1 TXN
Column: ao5c02585_si_001.pdf-12-SCN8A

Genes (43): ACTN1 ACVR1 AMHR2 AQP5 ATR BMPR1B CA1 CIT CTH CTSS CXCR2 DLD EPHB4 EPOR F11 F13A1 FECH FES FST HSF1 IMPDH1 ITGB3 KRT8 LAT LYZ MAPK7 MMP19 MSTN MTAP PGK1 PTPRJ RRM1 RRM2 SLC2A4 SLC5A2 SPARC STAT5A STIM1 TBXA2R UBE2I UCP2 UMPS WRN
Column: ao5c02585_si_001.pdf-12-BMP1

Genes (43): ADCY3 BACE1 BMP7 BUB1B CASK CASP1 CBFB CDH2 COL3A1 COL4A1 CSNK2A1 DPYD ENO1 EPCAM F5 FGB FUCA1 FYN GLS GNA11 HGF HSPA8 ITGB4 LCAT LIG4 LIMK1 MSH6 MUSK MYH6 NCF1 NFKB1 POLE PSAT1 PTK2 RASA1 RXRA RYR1 SLC12A5 SP1 SYT1 TLR3 TSC1 USP9X
Column: ao5c02585_si_001.pdf-13-NOTCH1

Genes (41): ACVRL1 ADORA2B AMPD1 BIRC5 CAD CARD11 CLDN1 DAPK1 DGAT1 EGLN1 ENPEP ENTPD1 EPHB2 GALK1 GAMT GLRB GYG1 GYS1 HADH IKBKB ITGA2B LIPE MAP2K3 MST1R OAT PCYT1A PFKM PGD PPM1D PPP2R1A PRKG1 PRKG2 PTPN12 RAB7A RELA SPTLC2 ST3GAL5 STK4 THRA WAS XPO1
Column: ao5c02585_si_001.pdf-13-SREBF1

Genes (43): ACO2 ACTG1 AKT3 ALAD ANXA1 BMPR1A CDKN2A CETP CFH COL18A1 CRYAB CYP1B1 DCX EIF2AK2 EIF4E FGA FTH1 GPC3 HSPA9 HSPB1 L1CAM LMNB1 MAP3K7 MAPK10 NEU1 NPR2 NR1H4 NR5A1 PITX2 PLA2G7 PRKCB PRKD1 PTGS1 RHOA RPL5 RPS6KA3 RYR2 SCD SDHA SLC6A9 SMAD4 SPTAN1 TYK2
Column: ao5c02585_si_001.pdf-14-CACNA1G

Genes (43): ACTA2 ADCY1 AKT2 ALDH1A2 APRT ARG1 AXIN1 AXL CYBA DDIT3 DLL4 DNM2 FAH FZD4 GOT2 HCN4 HK2 HPGD IRAK4 ITGA3 ITGB6 KAT2A LAMC2 MGMT MMP13 MYH9 MYLK PCK1 PDP1 PIKFYVE PIM1 PLK1 PPP1CA PRKAA1 PRKAB1 PTK6 PTPN2 RDX RPA1 SERPIND1 SLC16A1 SLC4A1 SORD
Column: ao5c02585_si_001.pdf-14-LIG1

Genes (43): ACAN AHR ALDH1A1 ASAH1 CALR CASP8 CTSB CYLD DNM1L FASLG FCGR3A FN1 GALNS GATA4 GATA6 GP1BA HIF1A HTRA2 HYAL1 IRS1 ITGB2 KCNJ5 KCNK9 KCNN4 KDM5C KRT1 LOX MYBPC3 NFATC2 NOTCH4 NQO1 PLCG1 PRKAR1B PRKCZ PSEN2 RPS19 TERT THBD THRB TMPO TTN UBE3A YWHAE
Column: ao5c02585_si_001.pdf-15-EIF2AK3

Genes (43): ACAT1 AURKA CAPN1 CASP10 CASP7 CCND3 CD44 ESRRB FBP1 FOLR1 GFPT1 GGCX GP9 HDAC3 IL17RA IL7R ITK LPIN1 MAP2K4 MAP3K1 MCL1 MCM7 NCF4 NCSTN NEK2 NPR1 OGT PCCA PCCB PIN1 PIP5K1C PROC RAB27A RAC2 RPS6KA5 SCN2B SGPL1 SLC5A1 SLCO1B1 SMAD6 TLR1 TRPC6 VRK1
Column: ao5c02585_si_001.pdf-15-CASP14

Genes (11): ABAT CACNB2 CHUK IFNGR1 KLK1 MDM4 PDK1 POLB SLC9A3 THBS2 TUBA1A
Column: ao5c02585_si_001.pdf-16-MET

Genes (9): ACTN4 CA9 GPI ITGA5 KCNA4 MAPK9 ROCK1 TTK WEE1
Column: ao5c02585_si_001.pdf-16-RHEB

Paper: PMC12268429
